Paper: PMC11439782
Source: Rummagene, which extracts columns of genes from supplementary tables. Genes are given as human symbols even where the study used another organism, and not in the table's order.

Column: Table2.docx-0-HGNC_symbol; Table4.DOCX-0-HGNC_symbol
Genes (78): HLA-DRB4 BTLA TLR4 BTN3A2 HAVCR2 IL4 CD274 VEGFB IFNA2 IL13 CD276 ICOSLG IL12A HMGB1 HLA-DRB1 PDCD1 HLA-DQA2 TGFB1 MICB HLA-DQB2 TNFRSF14 EDNRB TNFSF9 LAG3 TNFRSF9 GZMA SLAMF7 IL2RA CCL5 KIR2DL3 TNFRSF4 TNFSF4 PDCD1LG2 IL1B VSIR IDO1 ARG1 HLA-DQB1 HLA-C HLA-DRB5 BTN3A1 VTCN1 IFNG ICOS HLA-B IFNA1 CD40 CD80 HLA-DPA1 IL1A HLA-DPB1 KIR2DL1 MICA CD40LG HLA-DRB3 CD27 ADORA2A IL10 VEGFA CXCL10 IL2 CX3CL1 KIR2DL2 ENTPD1 HLA-DRA ICAM1 HLA-A HLA-DQA1 TIGIT CXCL9 TNF TNFRSF18 SELP ITGB2 PRF1 CD28 CTLA4 CD70

Column: Table2.docx-0-Friendly_name; Table4.DOCX-0-Friendly_name
Genes (72): ADORA2A IFNA2 TLR4 SELP IFNG HLA-DQB2 IL10 ICOSLG IFNA1 CXCL9 HLA-DRB5 ARG1 CD274 CD80 SLAMF7 VSIR HLA-DQA2 KIR2DL3 VEGFA GZMA PDCD1LG2 CXCL10 ICOS BTN3A1 HLA-DPA1 HLA-DRB4 HMGB1 PRF1 HLA-DRA TNFRSF18 HLA-DQB1 BTLA LAG3 TGFB1 KIR2DL2 ICAM1 HLA-DRB3 HLA-A IL2RA CD40LG IL1B VTCN1 TNFRSF4 IL2 BTN3A2 HLA-DQA1 MICA HLA-DPB1 IL4 IL13 EDNRB CTLA4 TIGIT MICB IDO1 CD40 HLA-DRB1 CD27 TNFRSF14 HLA-B CD276 ITGB2 ENTPD1 VEGFB CCL5 CD70 CD28 HLA-C IL1A CX3CL1 KIR2DL1 TNF
